Paper: PMC8793993
Gene lists read by software from the paper's tables and supplementary files (Rummagene). Names were converted to human gene symbols, whatever the organism studied; row order is not kept.

Column: HEP4-6-320-s001.docx-1-Analyte
Caption: enables 92 analytes to be analyzed simultaneously (further details can be found in the **Supporting Material**)  Supplementary Material  Click here for additional data file
Genes (13): CALCA, CCL2, CCL5, IL10, IL13, IL17A, IL2, IL3, IL4, IL5, IL6, IL9, TNF
